Gene lists read by software from the paper's tables and supplementary files (Rummagene). Names were converted to human gene symbols, whatever the organism studied; row order is not kept.

Genes (2293): LACTB, KAT6B, DNAJC28, FILIP1, FMN1, REM1, SAMD9, GNG11, IRX2, MYL4, ALDH2, AFAP1, CFTR, LIMA1, BACH2, GPRC5B, CENPH, LONRF1, DAAM2, SOCS5, DBNDD2, MALT1, PLD3, CASD1, IGFLR1, DENND2A, CLIP1, CLDN10, HOXA2, PDK1, SRPX2, C1orf53, ANXA1, ANGPTL5, DOK6, ZGRF1, MYL11, B3GLCT, GAS2, NELL2, CTXN3, PERP, DBN1, PPIL6, CADM1, BFSP1, STAT4, KALRN, DOCK10, TMEM120A, RABGGTA, TBX4, SVIP, OXT, GREM1, SULF1, ARHGAP22, OVGP1, VLDLR, PNP, GRIA4, ADGRD1, PKD2, TSPAN18, VEGFD, CALCA, SMPD2, PTPN14, RAMP2, ADAMTS17, LSM2, CXCL6, LPAR6, PRR7, RNF34, NOSTRIN, LTBP1, SCT, CERS6, NPPC, CRISPLD1, STEAP2, THBS1, ISM1, DTL, NPAS2, SYNPO, CNTN4, TGFB3, HOXB7, AMN, PRSS53, ATXN2, XYLT1, KIF23, BEX5, UACA, LMO1, GARIN4, IRF1, PDLIM1, GXYLT2, C1QTNF2, GRK3, F10, DCC, MAGI3, SYT9, PENK, CPNE2, EMP2, CLCN5, PDGFA, KCNA6, ACVR1C, SEMA3E, GPC3, NFATC4, LIMCH1, SERGEF, DNAH7, ADAM23, CDH8, DACH1, RAI14, HDAC9, P2RY14, ERC1, IGFBP5, MACROH2A2, ATL3, HEBP2, RPGRIP1, CHN2, SLC38A4, SIL1, PRKG1, KCNK12, THBS2, HOXA13, GMPR, GRIN2B, PTX4, B3GALT2, DPP4, TENM3, PCBP3, COL13A1, MSI2, ADGRA3, TEKT2, NFKBIZ, NBL1, BAIAP2L1, BMP3, HSPA4L, CAPG, SMURF2, SAMD12, PDLIM5, GATA6, ADGRL1, SYNE2, LRRK1, PPFIBP1, NFKBIL1, SLC16A2, SLC15A3, RCAN2, SGIP1, LGMN, FNDC3B, KIFC3, HSPA2, DACT1, BMP5, CPA4, ANXA11, ABLIM1, CPE, SIPA1L2, ITIH5, BICD1, HINT2, CHRD, SGCE, RIMS2, PDE3A, P4HA2, HSD11B1, ADAMTS16, MYO1D, CDCA5, MCM5, WNT11, CACUL1, CALHM5, POLL, ECM1, CD200, ENPP5, COL22A1, SNTA1, LRFN5, AGTR1, RAB27A, WBP4, MYO1E, IQSEC1, TAF5, CMIP, RGS10, FAT1, LY96, S100A1, H1-2, ITGA6, PLPP2, AFF3, ST3GAL1, RGMB, ANGPT1, EDA, NHERF2, HOXD9, ADAMTS9, FZD1, PPP3CA, INKA2, ADCY2, ALDH1A3, SAXO6, CSRP2, CMTM5, KIF12, EXOC6, EBF2, STK26, TNC, C1orf54, HSD17B1, CDKN1C, ROBO2, ZNF827, SLC16A7, NFS1, ANGPT2, MAPK13, SIPA1L1, LRP4, IL34, SUPT3H, RDH10, ACTA1, FGL2, KAZN, FGF10, BICC1, LOX, DCPS, ZSWIM6, FGFRL1, TAFA1, HIPK2, CCER2, FMOD, COL8A1, FGF16, CPEB2, EML5, RGS2, GABRA4, MTRF1L, NICOL1, PHGDH, FRMD6, SLAIN1, SCUBE3, CYTH3, CPA1, TMEM200C, DIPK1A, CPXM1, ALDH1L2, ADGRG6, ST3GAL4, SSC5D, PYGL, RND1, RBP4, QRFPR, CD19, ZNF804A, EYA4, HS3ST4, BTBD3, ITGA11, GRID1, ABCA5, SDR16C5, DYRK3, IL6, CXCL10, TBC1D2B, TRPV4, CMSS1, SHISA4, LHB, SORBS2, ZDHHC3, EYA2, ADCYAP1, CACNB2, EPHA4, IRX6, PPP1R3C, ISOC1, MEST, EMX2, DENND2C, TRIM24, SERPINE2, CLEC14A, KHDRBS2, ATP8B4, MTRFR, SLC4A3, GNG2, SQOR, TNNT1, C1S, RASAL2, PHACTR1, PBX3, CPM, TLL1, BTBD9, OXCT1, SFRP4, PLXNA2, ADK, INTS6L, RAB1A, PHAF1, PDE1A, NEDD9, IRAK3, FLRT2, CHL1, TOR4A, CNKSR2, COL1A2, TSC22D2, CELA1, CCDC171, COQ10B, MEOX1, APOBEC2, FGD4, DTX1, SLC29A1, MBNL3, FLII, CRABP2, GAS6, CHST9, ASPN, CPNE4, CFAP210, IL13RA1, BHLHE41, SIX4, SERPINI1, GRIA3, FANK1, KLHDC10, SLC38A1, ITPR2, NIPAL3, LRP3, NTNG1, S100A5, HTRA1, DKK3, HOXA4, DDAH2, CLEC3B, NTN1, ARF4, C11orf71, FLT3LG, PLXNC1, ST8SIA4, WASHC3, ITPR1, CDH12, PARPBP, CITED2, PTPRO, STMN4, DIRAS3, IRX5, AGFG2, DDHD1, CAP2, RAPGEF4, SPRN, ACTG2, CARMIL1, SNX10, TCEA3, SLC35F1, SP9, PREX2, SLC40A1, STOX1, ANGPTL1, FHOD3, ZNF385A, GADD45A, BCL2, ARHGAP29, PALMD, RAB32, CXXC4, LAMA2, PAMR1, MX1, CNTN1, GAMT, CHN1, PLBD1, ODAD2, EMP1, HP1BP3, TSHZ2, ITGA2, AMPD3, SPOCK1, PHLDB3, YPEL2, NHS, CAMK1D, SLITRK3, PLA2G7, MAPK7, NID1, FAT4, ETV2, ADAMTS6, PLAU, SRGAP1, CA3, HOXD1, NSG1, EHBP1, PCDH17, KHDRBS3, MCF2L2, ATXN1L, NRG2, ASPHD2, TRAF5, SIX1, PTHLH, CNTN3, GNG12, RNF208, NPM3, TOX3, ODC1, MICAL1, HS3ST3B1, IDUA, MKX, TSPO, CHRM2, ZFHX3, PPARG, STEAP1, SLC17A6, IGF1R, SYDE2, SMARCA2, CHD5, ELOVL6, ACCS, HOXA7, ROR1, FGF12, BCAT2, MAP3K6, ACSL5, MYL6B, ADAMTS15, ARRB1, PLAC8, P2RY1, SLC16A11, HDLBP, CHODL, CIB2, INHBA, SNTB2, CFAP276, CAMK2N1, RBM24, RSPO2, NAV2, NR4A2, APIP, CLSTN2, CLDN1, AMPH, ZNF385D, NT5C, GATM, FBN1, OGFOD3, PRDX6, MACROD1, ZNF703, PLCL2, MATN4, COX6A2, TPPP3, COL4A5, FZD4, SPATS2L, LPP, COL12A1, GBP5, HTATIP2, FREM3, FBLN7, SPON1, SPART, CYFIP2, AHCY, NFIX, TNNC1, B4GALT6, DEGS1, BMPR1B, MYRF, OLFML2A, CPZ, MT3, TTC3, FAM13A, LRRN1, SPRED1, TFDP2, MYH9, ZIC5, CRABP1, RHBDL1, TRIB2, MTSS1, SWAP70, WASF1, FZD10, SH3TC1, FRMD4B, NEFM, RARRES1, STAP2, NRTN, DNAJB5, ENTPD2, CTHRC1, SPSB3, ANPEP, FGGY, WWC2, AFF1, TNMD, FGL1, S100A11, MCF2L, TARS3, PRELP, DBP, CA5A, NPFFR2, CILP2, PPP1R9A, FOXP1, ADAMTS7, EPB41L4B, GCNT4, TRPV2, AMMECR1, RAB9B, SEMA4D, BRCA1, IRF2, ZNF385B, SLCO3A1, AMH, EMP3, PHACTR2, HS3ST1, DOCK11, DENND5B, SYNJ2, DPYSL3, CNN1, TBKBP1, KLF3, ACP5, MAN1A1, CDON, PCSK1N, KANK1, SORCS1, GRIA1, DLC1, TMEM50B, FRMD3, CYRIA, SNORC, TIAM2, TMEFF2, KLF5, THYN1, PPL, SMYD2, INO80C, PTGFR, NCAPG, FAR2, TMEM26, KRT18, CASTOR1, CITED1, ZFPM2, GRIP1, KRT8, ITGA1, C21orf91, TPM2, PTGS1, QSOX1, RAP2C, FUT8, TCF4, RAP1A, IER3, HMGCR, RALGPS2, WFDC2, SOSTDC1, ACKR4, GATAD2A, CACNA1G, C17orf58, BMP7, CEP85L, CTIF, FAM171B, CNMD, STX2, MPC1, C1QTNF7, S100A16, RERG, COMP, SLC26A7, STK38, TRPC3, MCU, XAF1, CCDC138, PPIP5K1, MAP7, VSTM2L, KLF2, CCNL1, CDO1, SNTG2, ADRB3, CACNA1D, RHBDD2, ZNF618, RHOD, KITLG, MANEA, SPTBN4, NRP1, ADGRA2, LNX1, PLS3, ABCA9, CCBE1, EGLN3, PPFIBP2, DDX28, IGFBP4, SASH1, MINAR2, COL4A1, DIXDC1, IGF2, PPP2R2C, HAND2, PCDH9, PCDH15, KERA, HMGCS1, MIMS2, WFIKKN2, BCAR3, PROZ, CARD11, ZDHHC2, FHIP1B, PLOD1, HSPH1, PLAT, MVP, CARD10, SPARCL1, ZEB1, ACTN1, PDK4, ID4, SULT1B1, FDX1, NRK, MAL2, CCN2, MAPK1, ADAMTS18, EDN3, DLG2, ABCG2, IGFBP2, CCND2, TLE4, SLC16A10, CRIP2, PROS1, CCDC148, LVRN, PCBD1, SCRG1, COL2A1, PAX8, RUFY2, ADAMTS4, RAD54L, SCAI, BLVRA, RRAS, SLC22A17, NAALADL2, LRIG1, CST3, SYTL1, OMD, PPTC7, COL11A1, EGR1, PLA2G12A, TRIO, RGS7, ACER3, PTPN13, KIF26B, STK25, SPOCK2, NECTIN2, HOXD10, CCDC28B, NRG1, RSPO3, PTGIS, MCRIP2, GLRA3, C3, ZNF608, JAM2, LGR4, PRDM8, PTPRD, C12orf75, MIER1, CTBP2, GOLT1A, ENC1, SAMHD1, VAT1L, RSPH9, PSPH, HBEGF, GRID2, TRIB1, CADM4, NXPH2, MT1A, APBB2, ISCA2, SFRP1, MOCOS, ITGB7, ASS1, MOSPD1, TOB1, MICALL2, ZDHHC1, NEDD4L, MEF2C, PITX1, ARHGAP10, CADPS2, IKZF2, SLITRK2, ASH1L, CRTAC1, JARID2, GGT5, KCTD16, SULF2, PPM1N, TMTC4, VWC2, PCDH7, TMEM176B, RAD51B, ZEB2, COL9A3, PTGES, NRCAM, ERCC6L, ANK2, HECTD2, ROR2, DCAF15, SLC7A10, ABCA1, FHAD1, PROM1, IFT74, RALGAPA2, LRRTM1, PLCB1, ASNS, LONRF3, SLC44A3, NELL1, TF, NDNF, TCF7L2, NPY, OLFM1, SLC8A1, DLK1, FRMD4A, ITGBL1, IL15, ERC2, NFU1, CA4, ARSK, COLEC12, CADM2, SNX2, COL6A6, ISG15, LTBP2, STX7, FGF18, RGS9, ENPP2, KCNK1, GUCY1A1, COL16A1, HUNK, TSPAN4, SLC2A3, MAP3K1, HEBP1, HBQ1, PDS5B, AMOT, GRAMD1C, CBLB, MITF, PRRX2, AFDN, CPT1A, RBBP6, COX6B2, CCND1, MYRIP, TAX1BP3, NKAIN3, ME3, DESI2, CYCS, NEO1, C7orf57, RPS4X, ME1, GLIS3, CCDC186, HOMER1, VWA2, APOD, NUDT8, EFEMP1, CTSC, SORCS3, TAGLN2, KLHL13, C1orf21, ALKBH7, LSMEM1, PNRC1, APOA1, DYNC2H1, CCDC88C, ST6GAL2, HOXC9, COL5A1, ZFHX2, COXFA4L2, TOX, LSR, KIF5B, INPP4B, BEND7, HSPB8, FOXP2, DOC2B, ACAN, CTSV, TMEM238, APOM, AZIN1, AJUBA, SATB2, TMEM47, HOXC12, TPD52L1, JUN, DLX5, MET, TMEM18, GABRB2, ACTC1, TMEM108, SLC22A31, OSTF1, H2BC18, TLN2, KRT19, PGM5, LMNA, MOXD1, JAK2, CENPT, HS3ST5, KCNA1, MFAP5, KPNA2, ZSWIM7, GRP, TMEM132A, SEMA3F, PLAC9, FOXS1, KDR, FILIP1L, ASAP2, TSPAN5, PTPRN, ADCY8, CXCL14, CCL26, THSD1, ITIH2, CLEC11A, IFIT3, TIMP2, DCBLD2, UBTD2, SAMD5, CNR1, TEC, C1QTNF5, PLCXD3, TIPE3, MYL9, TUSC3, KNTC1, TNRC18, CBLN2, JAG1, LRP8, TERF2IP, LMO4, GJA1, TNNC2, CNTNAP5, MACF1, RALA, TNNI3, FZD6, IRS4, GRIK1, PLD5, WNT5B, KCNC2, COL15A1, GOLIM4, UGP2, TP53I3, LRIF1, AGTPBP1, BAMBI, FLRT3, GDF10, MGAT5, PAPPA2, ARID5B, TMEM205, AGT, CD164, RAP2A, IFI30, RHOJ, CLMP, CYP39A1, SHFL, DDR2, BRIP1, UNC13C, NEBL, EPSTI1, ELMO1, SFPQ, CFB, CTTNBP2NL, TUBA4A, LRRC8D, EFHD1, GABRA1, FAP, ADCY4, COL11A2, MID2, ITGA4, ILDR2, LPAR4, KIF2A, ASPH, SCRN1, ARFGEF3, FRZB, KIAA0930, ELN, LRRN3, S100A13, IRX3, FRMD5, CIMIP2B, ARHGAP28, DCN, VIT, RUSC1, GCH1, HMCN1, FHL2, MPP7, KCNMA1, TSPAN2, PRKCI, SCG5, COL4A6, PTPN3, RGCC, NIPAL2, SIM1, TM4SF1, ANXA2, RFLNB, OLFML1, UHRF1, RPRM, MYO1B, CBX4, MMP16, PAGE4, CSRNP2, ADD3, TMEM102, ATP10A, MOSPD3, COL28A1, CKS1B, CCDC110, ACSF3, LMO7, FKBP9, SDC3, CLCN4, DISP1, HTR1F, ANGPTL2, TXN, BMPER, EYA1, LDB2, ATF3, PLPP1, MIPOL1, USH1C, IL4I1, IL17RC, SOX9, CLDN7, GOLM1, KCNJ6, SLC9B2, VPS13B, SALL1, F2R, ENOX2, NFIC, CTTNBP2, C16orf89, DLGAP1, LSAMP, PHF20, GAS7, FNDC5, GLRX, SEMA3D, RHPN2, DSP, NID2, MTERF2, GJC1, MPPED2, CYB561D2, RAVER2, HACD1, ATP8A1, ADAMTSL1, CYP27A1, FAM241B, EDNRA, PODNL1, ASIC3, ANK3, STK39, WWC1, SCARB1, CSF1, ALCAM, KCNH2, CLGN, CTNND2, ALDH16A1, LTC4S, TNPO1, GLIPR2, NT5DC1, TGM2, SHC3, SORT1, LRCH1, MAST4, SPA17, MPND, TRABD2B, NFATC2, FAM13C, ARSI, TMEM165, GUCY1A2, IGSF8, IFI6, PMEPA1, PSAT1, CYB5A, SYT1, PTPN11, ADSS1, ADD1, FAM162B, HOXC11, BACE1, GTF2IRD1, NCAPH, DOK5, SCIN, TTC39C, GLIPR1, C1R, TBX3, CRYBG1, FIBIN, ANKRD29, TUBG1, MYL3, RARB, RGL1, TM7SF2, SCX, MAP2K5, LAMB2, FUOM, DCBLD1, NCAM1, EFHD2, ANKRD44, SPP1, WIF1, COCH, FREM1, EGFLAM, PITPNC1, SLC4A10, DYNC2LI1, EN1, RASSF4, EML1, NIBAN1, BEND6, ALDH1A1, GDAP2, PHEX, SLITRK4, MSTN, SLC6A17, RALYL, LZTS1, EPYC, KCNJ8, TRAPPC1, MEIOC, BMP2, PAPLN, ZDHHC14, LRP6, FST, RASSF9, FGF7, GABRA3, WNT2, FRAS1, CERT1, NDRG1, IFITM5, ZBTB20, GSN, DTD2, SRSF7, SYTL5, PLK2, NR4A1, NUP37, OTOS, PMP22, CROT, NAXE, ITIH4, ST8SIA1, NMI, TNFAIP8, MYL2, SORL1, DUSP16, CCDC192, RASGEF1B, HS3ST3A1, BAG2, EDIL3, COL6A3, DST, COL14A1, SCMH1, C4orf33, MREG, CXCL1, DTNA, SCARA3, CHD1, MBOAT1, AFAP1L2, CELF2, HAUS3, MIER3, KIF5C, TMTC1, CDC42EP3, SLC1A4, PARM1, FXYD1, POLQ, AFF2, LRRC3B, FOXP4, DIRAS2, BAIAP3, GPX1, TES, RUNX2, TNFRSF12A, VGLL3, SMTNL2, NAV3, CCDC80, SCUBE1, SERPINF1, PDCD4, KLF13, POLR3G, GLT8D2, RFC2, CLCN3, BRINP3, PPM1L, RNASEH2B, CDK2AP2, CD302, MN1, BCS1L, PDE3B, RAB33A, DUOXA2, FBN2, YWHAH, B3GNT8, ITGA9, MARVELD2, APBA2, FAM177A1, FOXN3, NCOA7, F3, A2M, PTN, TRAF3IP2, CTNNAL1, TMCC2, ARHGAP6, SH3BGRL2, ANKRD6, PLSCR4, ADAMTS12, FZD8, EIF5A2, ARMH1, THSD7B, VCAM1, ZIC3, GALNT18, BTG1, MUC15, CBR3, COL4A2, ARHGAP18, PSME1, ID1, PKP4, S100A2, TRIP10, AIF1L, BZW2, CCDC107, ARHGDIG, IGFBP7, TFAP2A, NTN4, CACHD1, COL5A3, DPT, TRPC4, MGAT4C, LUM, MYOZ2, RAB3B, FOS, PRKAR2B, ARHGAP42, CAMK1, JCAD, TOB2, FXYD7, FRMPD3, CSMD3, TONSL, ADIRF, ORAI1, FREY1, SHISAL2B, AVPI1, AOX1, GEM, WASF3, TBX18, TUBB4B, EDNRB, ADGRG2, HOXB9, EEA1, STK32C, LURAP1L, PIP4P2, THRB, ARHGAP20, HMGN5, EPHX1, VCAN, LAMA3, CCDC88A, DNAJC3, AR, NET1, SELL, PLCE1, PTPRZ1, MRAS, METTL21C, BNC2, ACTA2, ERICH2, BGN, RFLNA, SUSD2, SLITRK1, PDZRN4, IRX1, NEGR1, MGP, LUZP2, SLC16A9, TENM4, B4GALT1, CHST11, WSB2, PACSIN3, ENAH, SERPING1, CAP1, TNFAIP6, RAPGEF5, HERPUD1, CXCL9, COL9A1, GRTP1, SOBP, ACSS3, PDGFRA, PPFIA2, SEMA3C, BDNF, CKAP5, FAM107A, CDC6, MSANTD3-TMEFF1, TENM1, PRCP, CPXM2, ERBB4, FAT3, MAGT1, ARSG, PDF, SFRP2, FAM174B, DGKI, TEX9, NDFIP1, CILP, SAMD4A, SAT2, MDFIC, FGFR2, SLC7A1, BCL2L11, SMIM8, MCTP2, DMRT2, LIN7B, BRD2, CENPK, ZWINT, TENM2, PLTP, CATSPERZ, MIF, STYXL2, CBLN4, ADGRL3, BMP2K, FEZ1, GUCY1B1, MSRB3, ATP2B1, PSD3, ECI1, PLXDC2, TMEM158, GFPT2, ALDOC, SLITRK6, PTGER4, SLC4A4, PITPNM1, TFPI2, NCS1, DUSP6, PPP1R15A, NT5E, TWIST1, CIART, DNAJC18, GPM6B, DSEL, OTULINL, NUDT21, HMCN2, CFD, ARSA, RGS6, STAC, NOXA1, ADSS2, IGF2R, MGAT4A, NEFL, SSBP1, MATN2, KRT16, SEMA3A, B9D1, FBXO33, RBPMS, PLAGL1, VASN, FZD3, ZDHHC21, TMSB15B, TUBA8, AKAP12, TENT4B, SPTBN1, ELMOD1, PPP1CC, COL21A1, TPMT, PEG10, SESN3, CREB3L3, EDN1, H2AJ, TNFRSF11B, SOX5, BARX2, PCDH19, NPY1R, NTF3, TAGLN3, CD109, MAPK8IP1, IGSF21, HOXA11, DCHS1, ETS1, COL5A2, CSGALNACT1, DHPS, MAMDC2, FABP7, SPHKAP, CDKL4, IGF2BP1, KCNK2, PECR, PTX3, NOL3, SKIL, ZHX3, FAM216A, SYNE1, DENND2B, ZNF462, PIEZO1, CIDEA, AVP, LAMA4, PLEKHA5, OSTN, NDP, ASAH1, NLGN1, KCTD1, AZIN2, KIF9, RNF207, BHLHE40, NEXN, CCL11, LDLRAD4, GPC6, ISYNA1, UCP2, CAVIN3, SENP6, EPHB3, IL16, CCL2, AFAP1L1, LYPD1, STOM, SSX2IP, ADAMTSL2, GPRC5C, TNS3, RETREG1, DUSP4, TRPS1, MAML2, SPRY2, HSD11B2, TMEM132C, PTPRE, PRKCH, ETS2, IPO4, ASXL3, MNS1, AQP4, PTCRA, WNK4, ZNHIT3, ARRDC3, PARD6A, SIPA1, NR2F2, SPRED2, ZNF688, CGNL1, VASH2, WNT2B, ADAM22, TIPARP, KLF6, MAP1B, ANO6, APLP1, RNF150, CALCRL, LRRC4C, NOVA1, LRRFIP1, TIMP3, HSPA1A, SPON2, RBMS1, FMNL3, PAIP2B, PCCA, FER, DAB1, DPP10, AMIGO2, ITGAV, ASTN1, GPC4, CD24, PRELID2, KIF1B, ANTXR2, CA10, IBSP, PI15, EIF4G1, TMTC2, PALS1, TMEM132B, DCLK2, CDC42EP1, KCNN2, PLPP3, ZNF521, CD151, CD248, DDAH1, SLC26A2, FLI1, GRAMD1B, THBS3, P3H2, CST6, ORC1, KIF1A, ATP1B1, LPIN2, MAP2, SRGAP3, FBXO32, HOXD3, ITM2B, ARRDC4, MECOM, SLC1A3, CD47, MBOAT2, IL1B, ICAM5, HIVEP3, SGMS1, PPP2R2B, FAM184A, FNDC3A, CAPN6, GASK1B, NCALD, TRPT1, OBSL1, CDH10, NFE2L3, ZIC1, DCLK1, TRPC6, SEMA5A, ABCC9, PDGFD, ACAA2, ABI3, PODXL2, ANKH, BORCS5, BRSK1, CCNE2, PRXL2A, LGR5, DHRS7, PIK3R1, ITSN1, PARD3, RAB8B, JUNB, PLD1, EFCC1, PRKAR2A, CALML4, MFHAS1, CEMIP2, ID2, NRXN1, FAAH, SAMD11, KCNH5, IL27RA, NUP214, SPRYD7, SFN, FOSB, CD9, HAPLN1, FAM229B, CSRNP3, LYPD6, NRXN2, LRRC7, LRRC24, CHRDL1, C1QTNF3, OGFRL1, MEDAG, SUB1, SELP, PHLDA1, TGFBR3, NFKBIA, SLC5A2, AP1S2, RGS17, FYN, SCARA5, SLC27A6, LAG3, SLIT2, SLIT3, CCL14, DMXL2, GRB10, STMN2, VEGFA, TMEM38B, TGFBR3L, SH3GL3, SLC25A46, PDLIM3, HOXA5, NETO2, FANCD2, SVEP1, EXOSC7, SLC7A11, ADAMTS3, COL1A1, AK5, SH3RF2, RHOB, GRK5, CNTLN, LRRC42, EPHB2, SSBP2, ESM1, VSTM4, FUCA2, NR2F1, PIR, HOOK1, PI16, KCNK7, TAC1, LGI1, MTMR7, DECR1, GMDS, ATL1, CCK, POSTN, PTGS2, GALNT10, BLM, ADAM12, CYP1B1, CDH7, ADAMTS19, COL24A1, IRAK4, GRIA2, TENT5A, GATA3, HTRA3, TGFBI, PDGFRL, WWC3, TP53I11, NKX6-1, PTPRK, FKBP5, GLT1D1, ROBO1, DEUP1, LAMC1, COL4A3, TGFBR2, GABRB3, THSD4, SEPTIN11, PAX1, LGI2, IL18, PIK3R3, PLPPR3, TMC6, OTOR, RCAN1, PAM, DKK2, WWTR1, SGK1, PRSS35, ABI3BP, NECTIN3, EPB41L4A, HYCC1, MYO10, MCUB, PAFAH1B3, DLL3, SELENBP1, GALNT13, FSBP, RGS4, COXFA4L3, SCRN2, GRAMD2B, PKMYT1, SEMA6D, ADRA2A, EBF3, SUSD4, BTG2, ALAD, MME, SLC25A13, CNDP2, EPB41L3, CDC50B, ZIC2, EBF1, CKB, CD34, FOXO1, AVPR1A, RGS16, INSR, RORA, NFE2L2, LGALS3, TESC, SKAP2, CAV2, BTD, ARHGEF26, SPC24, PLEKHG1, DNA2, MARCKS, ADGRB3, ITGA10, SNTB1, EPHA7, TMEM54, DNER, KIF20A, SYT13, CLIC1, MMP23B, CCDC170, SMIM18, ACSL1, PLAG1, SOX6, ZNF536, ATRNL1, WHRN, TNS1, GFRA1, GLMN, NETO1, IGFBP3, CHCHD10, SBSPON, BCAT1, MEOX2, FOXC2, GALR1, PCSK5, ENPP1, SIK3, EVI5, OSR2, ADAMTS2, LOXL1, SORCS2, KCTD8, THSD7A, GABRB1, ANOS1, PFKP, TTR, TMOD2, ZFR2, JAKMIP2, CHRDL2, HMGA1, MDGA2, STK33, MLEC, SCD5, TRHDE, MPZL2, STARD3NL, MRPS6, LRRC45, APOE, PLA2G4A, CSKMT, ADSL, DPEP1, CACNA1C, GAP43, FSTL1, SYNC, PAPSS2, TBX15, RARS2, ASAP3, SCG3, PPP1R1A, CACNA2D1, CDH13, RARRES2, IFNGR1, GADD45G, DOCK9, PRRX1, KRT222, FADS6, TEAD4, OLFML2B, CERS4, DNAJB1, PREX1, TNNI1, IGSF9, RNF149, EPHA3, RGS7BP, CDKL2, CABLES1, FNBP1, PPP1R14A, PIEZO2, PARD3B, DTX2, HELT, SLC43A1, PDE1C, NR3C2, NFATC1, IRF2BPL, LHCGR, KLHL7, PKDCC, NACC1, ITGA8, ZFP36, TUBD1, ABCA6, SMC6, ADAM19, CA11, OSR1, GALNT16, RRBP1, GULP1, NCAM2, F2RL2, FERMT1, CYS1, APBB1IP, FLT1, NT5DC3, FBLN1, KCNK5, MATN1, AJAP1, SMOC1, DOCK8, RBFOX1, B3GNT2, RRAS2, GPI, FGF5, CA8, ABHD11, CDK1, CCDC69, ARSJ, DYDC2, RDX, PEAK1, VIM, B2M, PACRG, RARG, DOCK4, TMEM25, AKR1E2, RRAGD, DES, TAGAP, KBTBD6, SEC14L1, HSPA6, NTRK3, FGD6, ZBTB7C, MYLIP, NBEA, SMOC2, NWD2, IGFALS, FYB1, ANKFN1, TMEM91, S100A10, ARHGEF28, GNG8, RYR2, RGS12, NES, UBL3, CTSH, BMP4, CDH2, MXD1, RGS22, HPCA, NME9, EXOC3L1, FADS3, JPH2, GABRA2, ACP6, ELOVL4, AOPEP, CHRNA3, SPDL1, SGCB, IGF1, MAGIX, PDE10A, RBPJ, CREM, ANO5, TNNI2, MAOA, NUPR1, NKD1, FMO2, LAMB1, NUDCD2, PTH1R, CYBA, ELL2, ZFHX4, MEIS2, TCN2, GRAMD4, DDB2, CELF4, CDKL5, BCHE, ALDH1A2, MPDZ, SLC2A12, LRRTM3, DUSP5, SNX30, STAMBPL1, COL9A2, ZNHIT2, B3GAT2, PCOLCE2, KCNG2, ECRG4, LPCAT2, SIRT1, TAFA2, TLE1, CUX1, COL6A2, NRGN, NRN1, ETV1, MSMO1, NIPAL1, TIAM1, EXOC1L, ECM2, PRDM6, DNAI7, ABRACL, SCUBE2, NHSL1, JPH1, GFRA2, HOXA3, MFAP4, C15orf61, NEU1, NRG4, SFMBT1, COL8A2, COL18A1, LRP1B, RGMA, DYNLT1, OCIAD2, DHRS3, FAM20A, RTN2, LBX2, NFIB, TXNIP, P4HA3, SPATA18, STXBP2, COL26A1, HYAL1, ATP8B1, LITAF, LPL, CLSPN, NGF, PTGDS, MEIS1, PDE5A, KIF15, C2CD4D, CAMK2B, PTGR1, FABP3, TGFB2, HAS2, PKIB, KCP, ELF1, ZYX, GSE1, ST3GAL5, KAT2B, ENG, ARHGAP31, MAGI2, NR1D2, TAGLN, ATXN1, PDGFC, CHD7, KIAA1217, MGST2, SSBP3, RND3, FHL1, GPX3, SGCD, SEL1L3, MANSC1, TUBG2, THPO, ADA, SPC25, DNMBP, CAMKK2, EHD4, HOXA6, THBS4, MMAA, OGN, ARAP2, AK1, LIFR, NIBAN3, MCEE, MOB3B, PAWR, SLC35D1, REPS2, PI3, COL3A1, RET, PELI2, PSMB8, TSPAN15, CNTNAP1, PLOD2, ELAPOR2, FRMPD4, BOC, MLLT3, HOXD13, PALLD, KLF4, OSBPL10, LIG1, FGF8, APP, S100A4, PLEKHH2, FZD2, GPR37, CHAF1A, UCHL1, SERINC2, SGCA, EPS8, PLCB4, CPT1C, MED13L, GALNT12, VAV3, FAM107B, HIVEP2, COL25A1, UBASH3B, MTCH1
Column: mmc11.xlsx-Table_S10-Unnamed_6

Paper: PMC12475866 (part 5 of 6)
